Paper: PMC7658260
Gene lists read by software from the paper's tables and supplementary files (Rummagene). Names were converted to human gene symbols, whatever the organism studied; row order is not kept.

Column: DataSheet_1.docx-0-Unnamed_0
Caption: and C5AR1 are strongly expressed, the rests including C3 are all poorly expressed ( **Supplementary Figure 1**)  Click here for additional data file
Genes (46): CD46, CR1L, C1R, CFH, C2, MASP1, CFB, C9, FCN3, CFP, CFHR2, C3, SERPING1, MASP2, C5AR1, CD55, C4A, C6, ITGAM, CD59, C1QA, C3AR1, C4BPB, ITGAX, FCN1, CFHR5, C8A, C1QB, CFHR3, CFI, CFHR1, C5, C1S, C1QC, C7, C1QBP, CFHR4, CR2, C8B, C4BPA, CR1, FCN2, ITGB2, C1RL, MBL2, CFD
